Paper: PMC10885680
Gene lists read by software from the paper's tables and supplementary files (Rummagene). Names were converted to human gene symbols, whatever the organism studied; row order is not kept.

Column: 12951_2024_2333_MOESM1_ESM.docx-1-Gene_name
Genes (6): ACAN, IL10, CD163, CD86, SOX9, GAPDH
